Gene lists read by software from the paper's tables and supplementary files (Rummagene). Names were converted to human gene symbols, whatever the organism studied; row order is not kept.

Genes (17): CBLL1, FMR1, FTO, HNRNPA2B1, METTL14, METTL16, METTL3, RBM15, RBM15B, VIRMA, WTAP, YTHDC1, YTHDC2, YTHDF1, YTHDF2, YTHDF3, ZC3H13
Column: 41467_2023_37398_MOESM11_ESM.xlsx-Fig_1d-Unnamed_2; 41467_2023_37398_MOESM11_ESM.xlsx-Fig_1d-Unnamed_8

Genes (1626): AAK1, AARS2, AASS, ABCA12, ABCB9, ABHD17C, ABI2, ABO, ABTB3, ACAT1, ACBD6, ACKR2, ACKR4, ACSS1, ACTB, ACTBL2, ACTN2, ACTR3B, ADAMTS9, ADAP1, ADAT2, ADCY9, ADGRA1, ADGRL1, ADGRL2, ADORA2B, ADRB2, AEBP2, AEN, AGL, AHCYL2, AHRR, AIFM1, AJUBA, AK3, AKAP10, AKAP13, AKAP6, AKT2, AKT3, ALCAM, ALDH3A1, ALG10, ALG10B, ALG3, ALK, ALKAL1, ALKBH3, AMBRA1, AMN, AMOTL1, ANAPC4, ANHX, ANK1, ANK3, ANKDD1B, ANKEF1, ANKRA2, ANKRD18A, ANKRD18B, ANKRD2, ANKRD36C, ANKRD50, ANKUB1, ANP32D, ANXA1, ANXA10, AP1G1, AP1S3, AP2A2, APBA2, APBB2, API5, ARAP2, ARF6, ARHGAP15, ARHGAP19, ARHGAP21, ARHGAP22, ARHGAP25, ARHGAP39, ARHGEF1, ARHGEF12, ARHGEF18, ARHGEF3, ARID1A, ARID2, ARID3A, ARL1, ARL14EP, ARL4A, ARL6IP1, ARL6IP5, ARMC8, ARMH2, ARPP19, ARSA, ASAH2B, ASB1, ASB7, ASCC3, ASTN2, ASXL3, ATAD2, ATF3, ATF4, ATF6, ATF7IP, ATG13, ATG4A, ATIC, ATL1, ATM, ATOSA, ATP11B, ATP5F1B, ATP5F1C, ATP8A2, ATR, ATXN1L, ATXN2L, ATXN3, ATXN7L1, ATXN7L3, ATXN7L3B, AURKAIP1, AUTS2, AVL9, B3GLCT, BACH2, BARHL1, BAX, BAZ1A, BAZ1B, BAZ2A, BBC3, BBS12, BBS7, BBS9, BCAR3, BCKDHB, BCL11B, BCL2A1, BCL2L14, BCL7A, BCL9, BEND3, BET1, BICD1, BIRC2, BIRC3, BLOC1S2, BMPER, BMPR1B, BMS1, BNIP1, BPNT2, BRAF, BRD1, BRF1, BRF2, BRPF1, BRSK2, BRWD1, BTG2, BTG3, BUD13, C11orf58, C12orf76, C17orf67, C17orf75, C18orf21, C1QBP, C1QTNF8, C1orf21, C21orf91, C2CD3, C2CD4C, C5, C5orf63, C6orf58, C7orf33, C9orf40, C9orf43, C9orf85, CA2, CAAP1, CABLES1, CACNA1E, CACNA2D1, CACYBP, CADPS, CALM1, CALM2, CALM3, CALML6, CAMK2D, CAMK2G, CAPN2, CARMIL1, CARTPT, CASP6, CASZ1, CBFA2T2, CBLC, CBR4, CBY2, CCAR2, CCDC124, CCDC149, CCDC158, CCDC169, CCDC170, CCDC18, CCDC196, CCDC200, CCDC30, CCDC33, CCDC34, CCDC60, CCDC77, CCDC88A, CCDC97, CCKAR, CCL23, CCN6, CCNA2, CCNC, CCNG1, CCNG2, CCNI, CCNL1, CCSER2, CCT2, CCT7, CD200R1L, CD300LG, CD46, CD70, CDAN1, CDC14A, CDC25C, CDC42EP3, CDC50A, CDCA7L, CDH11, CDH4, CDH8, CDIN1, CDK5R1, CDKAL1, CDKN1A, CEACAM8, CELF2, CENPP, CENPU, CEP112, CEP290, CEP63, CEP68, CEP85L, CEP95, CERS5, CFAP144, CFAP20, CFAP418, CFAP90, CFL2, CGB7, CGB8, CGGBP1, CHCHD7, CHD1L, CHD6, CHD9NB, CHL1, CHMP3, CHMP5, CHP1, CHRNA6, CIMAP3, CLCN5, CLDN23, CLEC18B, CLEC3A, CLEC4M, CLK4, CLPTM1L, CLRN3, CLTC, CLVS1, CMC1, CMSS1, CMTM7, CMTR2, CNIH3, CNOT2, CNOT3, CNOT6, CNOT8, CNR1, CNTN5, COG2, COL11A1, COL23A1, COL6A2, COMMD1, COPS7B, COQ2, CORO2B, COX16, COX7A2, CPA2, CPEB4, CPLANE2, CRLF2, CRTC3, CSF1, CSF1R, CSMD1, CSNK1A1, CSRP2, CSTF1, CSTPP1, CTBS, CTNNA1, CTNNB1, CTNND1, CUEDC1, CUL1, CUL4A, CWH43, CXCL13, CXCR4, CXXC5, CYFIP1, CYP20A1, CYP2R1, CYP3A7, CYP4F2, CYP4F3, CYREN, CYTH1, DACH1, DAO, DARS1, DCAF10, DCAF5, DCP1A, DCP1B, DCT, DCTN6, DCUN1D1, DDB2, DDIT4, DDX10, DDX18, DDX46, DDX47, DDX50, DDX55, DDX59, DEFB115, DENND2D, DENND4A, DERA, DERL3, DESI2, DGCR6L, DGKI, DHRS2, DHRS3, DIPK2A, DIRAS1, DIS3L2, DISP1, DLG2, DLGAP5, DMAP1, DMD, DMRT3, DMRTA2, DNAH2, DNAJC11, DNAJC24, DOCK3, DPEP1, DPY19L4, DRAM1, DRAP1, DRC8, DRG2, DSTYK, DTD2, DTWD1, DUS1L, DUS4L, DUX4, DYNLRB2, DYNLT1, E2F6, E2F7, EAPP, EBI3, EBLN2, EDA2R, EDDM3A, EDEM3, EDN2, EEA1, EEF1A1, EEF1AKMT2, EFCAB5, EFCAB7, EFEMP1, EGFLAM, EHF, EIF1AD, EIF2A, EIF2D, EIF2S2, EIF3D, EIF4A2, EIPR1, ELAVL4, ELMO1, ELOVL5, EMB, EMC4, ENC1, ENHO, ENKUR, EPB41, EPCIP, EPHA2, EPHA3, EPHA4, EPHX4, EPM2AIP1, EPPK1, EPS15, EPS8L2, EQTN, ERC1, ERCC4, ERH, ERI1, ERMP1, ESRP1, ESYT2, ETNK1, ETNPPL, ETV3, ETV5, ETV7, EVC, EXD3, F13A1, F7, FAM110B, FAM13C, FAM162A, FAM240C, FAM3A, FAM3C, FAM53A, FANCF, FAS, FAT1, FAT3, FBLN1, FBLN2, FBXO22, FBXW7, FCGR1A, FCGR2A, FCHO2, FCMR, FER1L6, FERRY3, FEZF1, FGD3, FGF2, FGFBP3, FHL2, FIGN, FKBP5, FMN1, FNBP1, FNDC3B, FNIP1, FOSL1, FOXC1, FOXD4L5, FOXG1, FOXP1, FRA10AC1, FRG2, FRG2B, FRG2C, FRMD4A, FRMPD2, FRZB, FSCN1, FSHB, FST, FSTL5, FTH1, FZD1, G2E3, GABRG2, GADD45A, GADD45G, GAL3ST4, GALNT11, GALNT13, GALNT17, GALNT5, GALNT7, GAP43, GARIN2, GARIN6, GARNL3, GARS1, GAS7, GBA1, GBE1, GCA, GCC2, GDF15, GDF9, GGH, GGNBP2, GHRHR, GIN1, GIPC2, GIT2, GJA1, GLI3, GLMN, GLOD4, GLS2, GLT6D1, GMFB, GML, GNAT3, GNG4, GOLGA6D, GOLGB1, GOLM2, GOSR1, GPBP1, GPC1, GPC6, GPM6A, GPR12, GPR35, GPR6, GPX1, GRAP, GRAPL, GRIA1, GRIK2, GRP, GRPEL2, GSG1L, GSN, GTF2B, GTF2H2, GTF3C3, GUCD1, H1-5, H3Y1, H4C12, H4C15, HAAO, HAPLN1, HAPLN3, HAX1, HCFC2, HDAC2, HDAC9, HDGFL1, HEATR5A, HEBP2, HERC5, HES2, HEXIM2, HFM1, HGH1, HHAT, HIF1AN, HIKESHI, HLF, HMGCS1, HMHB1, HNRNPA0, HNRNPA3, HNRNPD, HNRNPR, HNRNPUL1, HP1BP3, HPCAL1, HS3ST4, HS6ST2, HSCB, HSPA4L, HSPB3, HSPE1, HUS1, ICAM4, ICE1, ICOS, ID3, IER5, IFNAR1, IFNGR2, IFRD1, IFT56, IFT74, IGBP1, IGF1, IGFBP7, IGFL3, IGHMBP2, IGLON5, IKBIP, IKZF4, IL12RB2, IL1RAP, IL22RA2, IL33, IL7, IL9R, ILDR2, IMMP2L, INCENP, ING3, INO80, INPP4A, INPP5B, INSIG1, INSIG2, INSM1, INSYN2B, INTS14, INTS2, INTS6, IP6K3, IPO7, IQGAP3, IRF2BP2, IRF4, IRX1, IST1, ISY1, ITCH, ITFG1, ITGA2, ITM2C, ITPR2, ITPRID1, ITPRID2, IYD, IZUMO1R, JADE1, JADE3, JAG1, JMJD4, KAT2B, KAT6A, KAZN, KBTBD4, KBTBD7, KCNC2, KCNF1, KCNG2, KCNH5, KCNIP2, KCNIP4, KCNJ18, KCNK18, KCNK9, KCNMA1, KCNN4, KCTD12, KCTD16, KDM1A, KDM3A, KDM4B, KDM4C, KDM5C, KDM6A, KDM8, KDSR, KIAA0586, KIAA1586, KIAA1671, KIAA2013, KICS2, KIF2A, KIF2B, KIF5C, KITLG, KLF7, KLHL38, KLHL4, KLLN, KMT2A, KMT2D, KMT5B, KMT5C, KPNA1, KRCC1, KREMEN1, KRT80, KRTAP10-2, KRTAP10-7, LALBA, LANCL2, LBX1, LDLRAD3, LDOC1, LEO1, LGR6, LGSN, LHCGR, LHFPL2, LHX8, LIG4, LITAF, LLPH, LMNA, LMNTD1, LMO4, LNPK, LOC389831, LOXHD1, LOXL4, LPAR6, LPCAT1, LPIN2, LRATD2, LRCH1, LRGUK, LRIG3, LRP1, LRP12, LRP2, LRP6, LRP8, LRRC17, LRRC40, LRRC49, LRRC4C, LRRCC1, LRRIQ3, LRRN1, LRRN3, LSG1, LTAP1, LYPD6, LYPLAL1, LYRM1, LZIC, MACF1, MACROD2, MAD1L1, MAMDC2, MAML3, MAN2C1, MANEA, MAP1LC3C, MAP4K4, MAPK1IP1L, MARCHF1, MARCHF5, MARCHF7, MAST4, MATN2, MATR3, MBL2, MCC, MCOLN1, MDM2, MDM4, MED13, MED16, MED18, MED23, MEF2A, MEF2C, MEGF9, METTL15, METTL21C, METTL8, METTL9, MEX3B, MFAP3L, MFSD1, MFSD2A, MGST2, MIA2, MICAL3, MICALL1, MID1, MINK1, MIS18BP1, MKKS, MKLN1, MKRN2, MKRN3, MLEC, MMEL1, MMP16, MMP2, MMP8, MN1, MOK, MOV10, MPDZ, MPHOSPH9, MPLKIP, MPPED2, MRAP2, MRGPRE, MROH5, MRPL1, MRPL16, MRPL27, MRPL40, MRPL44, MRPL48, MRPL58, MRPS15, MRPS18C, MRPS23, MRPS31, MRPS33, MRPS5, MS4A13, MSGN1, MSL2, MSRA, MTBP, MTCL1, MTERF1, MTF2, MTHFD1L, MTHFD2, MTIF2, MTMR2, MTR, MUC20, MUC5B, MUC6, MYBL1, MYL12B, MYO3B, MYO5C, MYT1L, NAF1, NBPF15, NBPF3, NBPF9, NCOA3, NCR3LG1, NDST4, NDUFAF4, NDUFAF5, NDUFAF6, NDUFAF8, NDUFB3, NDUFS6, NDUFS7, NECAP1, NECTIN1, NEDD1, NEDD4L, NEIL1, NEO1, NEURL1B, NFATC3, NFE2L2, NFX1, NHLH2, NHLRC1, NHLRC3, NID1, NIF3L1, NIM1K, NKX1-1, NLGN4Y, NME1-NME2, NOL4, NOL4L, NOS1AP, NOSIP, NOTCH2, NOTCH2NLA, NOVA1, NOX4, NPAS3, NPBWR2, NPIPB6, NPL, NPS, NPTX2, NR1H3, NR1I2, NR5A2, NRARP, NRDE2, NRG1, NRG3, NRXN3, NSA2, NSMAF, NSMCE2, NSRP1, NSUN3, NSUN4, NT5M, NTM, NTN1, NTPCR, NTRK2, NUDCD3, NUDT12, NUDT6, NUF2, NUP210, NUP50, NUPR1, NWD1, NXN, NYAP2, OAZ2, OAZ3, OC90, OCA2, ODAD3, OGA, OMG, OPA1, OPRL1, OPTN, OR1M1, OR4C46, OR4F21, OR4F29, OR52K2, OR9K2, ORC2, OSBPL11, OSBPL3, OSBPL8, OSCAR, PACRG, PAFAH2, PALLD, PALM, PANK3, PANX1, PAPSS1, PARD3B, PARM1, PARP16, PASD1, PAXBP1, PCBD2, PCBP2, PCDH10, PCDHB15, PCLAF, PCMTD1, PCMTD2, PCNA, PCNP, PCNX1, PCNX2, PCP4, PDCD2, PDCD4, PDCD6IP, PDE3A, PDE4C, PDE4DIP, PDE8A, PDGFC, PDP1, PET117, PEX12, PEX3, PGBD2, PGBD4, PGF, PHACTR1, PHACTR4, PHB2, PHF14, PHF20, PHF21A, PHF21B, PHF8, PHIP, PHLDA3, PHPT1, PHRF1, PHTF2, PIAS2, PIAS3, PIDD1, PIGK, PIH1D2, PIK3C2G, PIK3CA, PIK3IP1, PJA2, PKM, PLAC8, PLCD3, PLCH1, PLCXD1, PLEKHG4B, PLEKHG7, PLEKHM3, PLK2, PLK3, PLN, PLPPR1, PLSCR5, PLXNB1, PLXNB2, PMAIP1, PNMA8A, PNRC1, POGZ, POLH, POLR3A, POM121L12, POPDC1, POPDC2, POTEA, PPARGC1A, PPDPFL, PPIAL4F, PPIG, PPIL1, PPM1D, PPP1CB, PPP1R2C, PPP2R2C, PPP2R3B, PPP2R3C, PPP4R3A, PPP6R1, PPP6R2, PRAG1, PRDM1, PRELID2, PRELID3B, PRKACB, PRKAG2, PRKCE, PRMT2, PRMT3, PRODH, PRPF40A, PRPSAP1, PRR20A, PRR22, PRSS12, PSAT1, PSD2, PSMB1, PSMB7, PSMD14, PSMD2, PSMD3, PSMD6, PSPH, PTCHD4, PTER, PTGFRN, PTK2, PTK7, PTP4A1, PTPN14, PTPN21, PTPN9, PTPRA, PTPRE, PTPRG, PTPRH, PTPRM, PTPRO, PTPRZ1, PUM1, PURG, PXDN, PYHIN1, PYURF, QRSL1, QTMAN, RAB11FIP2, RAB11FIP3, RABGGTA, RAD1, RAD52, RAMP1, RANBP17, RANBP3L, RANBP6, RANBP9, RAP2B, RAPGEF1, RARB, RASA3, RASL11A, RASSF2, RBBP5, RBL1, RBM14, RBM19, RBM25, RBM28, RBM34, RBM43, RCAN1, RCOR1, RCOR3, RECK, RESF1, REV3L, REXO4, RFC3, RFLNB, RFPL4B, RFX3, RFX7, RFXANK, RGL1, RGMA, RGS20, RGS6, RIMS2, RIPOR2, RMDN2, RND3, RNF138, RNF144B, RNF145, RNF182, RNF224, RNF8, RNH1, ROCK1, RPEL1, RPL22, RPL22L1, RPL27, RPL37, RPL37A, RPL7L1, RPN1, RPS13, RPS19, RPS19BP1, RPS26, RPS27L, RPS29, RPS6KC1, RPS7, RRAD, RRM1, RRM2B, RRP15, RSPH3, RSRC2, RTL5, RTN4, RTP1, RTTN, RUFY3, RUMY4, RUNX3, RUVBL1, S100A2, SAC3D1, SACK1C, SALL1, SALL3, SAMD4A, SAMD8, SAR1B, SAYSD1, SBSPON, SCAF11, SCAF4, SCAMP1, SCGB2A1, SCHIP1, SCIN, SCN4B, SCRG1, SDCBP, SDE2, SDHAF2, SDHAF3, SDK1, SDK2, SEL1L3, SELENON, SELENOT, SEMA3C, SEMA3E, SENP5, SENP6, SERF1B, SERINC2, SERTAD1, SERTAD2, SESN1, SESN2, SETD1A, SETD9, SF3A3, SF3B3, SFSWAP, SGIP1, SGPP1, SH2D4B, SH3GL2, SH3GLB1, SHCBP1L, SHOX, SIL1, SIPA1L1, SIRAL1, SIRAL2, SIRT1, SIRT4, SLC12A4, SLC15A4, SLC16A7, SLC25A13, SLC25A53, SLC28A3, SLC2A2, SLC30A1, SLC35B2, SLC38A11, SLC39A6, SLC44A1, SLC44A3, SLC4A2, SLC6A15, SLC7A6, SLC9A8, SLF2, SLIT2, SLITRK1, SLX1B, SMAD5, SMARCA1, SMARCA2, SMARCD2, SMARCE1, SMC2, SMG8, SMN2, SMPD1, SMYD3, SNAP47, SNAPC5, SNRNP27, SNRNP35, SNRPB2, SNRPE, SNRPN, SNX14, SNX16, SNX31, SNX7, SORCS1, SOWAHB, SOX11, SOX5, SOX8, SP3, SPANXB1, SPATA12, SPATA18, SPATA31A7, SPATA31D1, SPATC1L, SPEN, SPG11, SPHK2, SPIN4, SPINDOC, SPMIP3, SPR, SPRED1, SPRY3, SPTBN1, SPTSSA, SRA1, SRC, SREK1, SRFBP1, SRPRB, SRSF3, SRSF5, SRSF8, SRXN1, SS18, SSBP1, SSBP2, SSNA1, SSR1, SSUH2, ST6GALNAC5, STAB2, STAM2, STAT1, STAT3, STC2, STEAP2, STEAP3, STK10, STK11, STK17A, STK33, STOX2, STX11, STX16, STX18, STX6, STXBP3, SUGT1, SULF1, SUMF2, SUMO4, SUPT7L, SUSD1, SYNE1, SYT1, SYT4, SYT8, TAB2, TAF15, TAF3, TAF7, TAFA2, TAFA3, TANC1, TANC2, TANGO6, TARS2, TARS3, TBC1D19, TBCE, TBK1, TBX18, TCERG1L, TCF12, TCF20, TCIM, TCTN2, TDP2, TEAD1, TEFM, TEKT3, TENM4, TENT4A, TENT5A, TEX10, TEX14, TEX50, TEX9, TFAM, TFB1M, TGDS, TGFA, THNSL1, THNSL2, THOC3, THSD4, TIGAR, TIMM21, TIPE1, TKT, TLE1, TLE4, TLK1, TLR3, TLR4, TM7SF3, TMA16, TMEM101, TMEM121, TMEM14C, TMEM158, TMEM161A, TMEM163, TMEM217, TMEM222, TMEM242, TMEM250, TMEM260, TMEM39B, TMEM41A, TMEM47, TMOD3, TMT1A, TMTC2, TMX3, TNFRSF10A, TNFRSF10D, TNKS, TNPO1, TNPO3, TOB1, TOB2, TOP3B, TOR1AIP1, TOX, TP53I3, TP53TG3, TPD52L1, TPK1, TPO, TPTE, TRAF4, TRAF6, TRAK2, TRANK1, TRARG1, TRDMT1, TREML2, TRIAP1, TRIB2, TRIL, TRIM22, TRIM24, TRIM25, TRIM29, TRIM36, TRIM49B, TRIM55, TRIM9, TRIP12, TRMT61B, TRPC4, TRPM1, TRPS1, TRPV4, TSC1, TSEN15, TSGA10, TSPAN11, TTC32, TTC7B, TTF2, TTYH1, TUBGCP3, TUT1, TUT7, TWSG1, TXNDC17, TXNDC2, TYW5, UBAC2, UBAP2L, UBC, UBE2B, UBE2F, UBE2I, UBP1, UBR5, UCHL3, UCHL5, UEVLD, UGP2, UNCX, UNK, UQCC1, UQCC3, UQCC6, UQCRC1, USP1, USP15, USP17L18, USP2, USP30, USP33, USP49, USPL1, UTF1, UTP25, UTP3, UVSSA, VANGL2, VAPB, VAV2, VGLL4, VIPR2, VMA22, VOPP1, VPS13B, VPS25, VPS26C, VPS41, VPS45, VPS51, VRK1, VTI1A, VWA8, VWCE, WARS2, WBP4, WDFY1, WDPCP, WDR1, WDR19, WDR24, WDR25, WDR43, WDR45B, WDR74, WEE1, WSB1, WSCD1, WT1, WWOX, XPC, XPNPEP1, XPR1, XRN1, XYLT1, YBEY, YBX3, YJU2B, YTHDC2, YTHDF2, YY1AP1, ZBBX, ZBED11, ZBTB2, ZBTB45, ZBTB7B, ZC3H11B, ZC3H12C, ZC3H6, ZC3H7A, ZCCHC10, ZCCHC2, ZCCHC8, ZFAND5, ZFAT, ZFHX3, ZFP1, ZFP2, ZFP30, ZFYVE16, ZKSCAN2, ZMAT3, ZMPSTE24, ZMYM4, ZMYM6, ZNF106, ZNF112, ZNF148, ZNF16, ZNF195, ZNF2, ZNF219, ZNF23, ZNF24, ZNF280D, ZNF285, ZNF286A, ZNF322, ZNF326, ZNF335, ZNF337, ZNF383, ZNF408, ZNF423, ZNF461, ZNF518A, ZNF521, ZNF524, ZNF540, ZNF564, ZNF595, ZNF596, ZNF606, ZNF608, ZNF609, ZNF613, ZNF614, ZNF621, ZNF628, ZNF629, ZNF639, ZNF668, ZNF697, ZNF707, ZNF716, ZNF76, ZNF768, ZNF778, ZNF79, ZNF81, ZNF891, ZNG1C, ZP4, ZPLD1, ZSCAN20, ZSCAN26, ZSCAN5A, ZXDA, ZZZ3
Column: 41467_2023_37398_MOESM4_ESM.xlsx-LFS_peaks-Nearest_Ensembl
Caption: occupancies by p53 and mutant p53 in WT and LFS astrocytes, respectively (Supplementary Data **1**)  Supplementary Data 1

Genes (1632): AAK1, AARS2, AASS, ABCA12, ABCB9, ABHD17C, ABI2, ABO, ABTB3, ACAT1, ACBD6, ACKR2, ACKR4, ACSS1, ACTB, ACTBL2, ACTN2, ACTR3B, ADAMTS9, ADAP1, ADAT2, ADCY9, ADGRA1, ADGRL1, ADGRL2, ADORA2B, ADRB2, AEBP2, AEN, AGL, AHCYL2, AHRR, AIFM1, AJUBA, AK3, AKAP10, AKAP13, AKAP6, AKT2, AKT3, ALCAM, ALDH3A1, ALG10, ALG10B, ALG3, ALK, ALKAL1, ALKBH3, AMBRA1, AMN, AMOTL1, ANAPC4, ANHX, ANK1, ANK3, ANKDD1B, ANKEF1, ANKRA2, ANKRD18A, ANKRD18B, ANKRD2, ANKRD36C, ANKRD50, ANKUB1, ANP32D, ANXA1, ANXA10, AP1G1, AP1S3, AP2A2, APBA2, APBB2, API5, ARAP2, ARF6, ARHGAP15, ARHGAP19, ARHGAP21, ARHGAP22, ARHGAP25, ARHGAP39, ARHGEF1, ARHGEF12, ARHGEF18, ARHGEF3, ARID1A, ARID2, ARID3A, ARL1, ARL14EP, ARL4A, ARL6IP1, ARL6IP5, ARMC8, ARMH2, ARPP19, ARSA, ASAH2B, ASB1, ASB7, ASCC3, ASTN2, ASXL3, ATAD2, ATF3, ATF4, ATF6, ATF7IP, ATG13, ATG4A, ATIC, ATL1, ATM, ATOSA, ATP11B, ATP5F1B, ATP5F1C, ATP8A2, ATR, ATXN1L, ATXN2L, ATXN3, ATXN7L1, ATXN7L3, ATXN7L3B, AURKAIP1, AUTS2, AVL9, B3GLCT, BACH2, BAGE, BAGE5, BARHL1, BAX, BAZ1A, BAZ1B, BAZ2A, BBC3, BBS12, BBS7, BBS9, BCAR3, BCKDHB, BCL11B, BCL2A1, BCL2L14, BCL7A, BCL9, BEND3, BET1, BICD1, BIRC2, BIRC3, BLOC1S2, BMPER, BMPR1B, BMS1, BNIP1, BPNT2, BRAF, BRD1, BRF1, BRF2, BRPF1, BRSK2, BRWD1, BTG2, BTG3, BUD13, C11orf58, C12orf76, C17orf67, C17orf75, C18orf21, C1QBP, C1QTNF8, C1orf21, C21orf91, C2CD3, C2CD4C, C5, C5orf63, C6orf58, C7orf33, C9orf40, C9orf43, C9orf85, CA2, CAAP1, CABLES1, CACNA1E, CACNA2D1, CACYBP, CADPS, CALM1, CALM2, CALM3, CALML6, CAMK2D, CAMK2G, CAPN2, CARMIL1, CARTPT, CASP6, CASZ1, CBFA2T2, CBLC, CBR4, CBY2, CCAR2, CCDC124, CCDC149, CCDC158, CCDC169, CCDC170, CCDC18, CCDC196, CCDC200, CCDC30, CCDC33, CCDC34, CCDC60, CCDC77, CCDC88A, CCDC97, CCKAR, CCL23, CCN6, CCNA2, CCNC, CCNG1, CCNG2, CCNI, CCNL1, CCSER2, CCT2, CCT7, CD200R1L, CD300LG, CD46, CD70, CDAN1, CDC14A, CDC14C, CDC25C, CDC42EP3, CDC50A, CDCA7L, CDH11, CDH4, CDH8, CDIN1, CDK5R1, CDKAL1, CDKN1A, CEACAM8, CELF2, CENPP, CENPU, CEP112, CEP290, CEP63, CEP68, CEP85L, CEP95, CERS5, CFAP144, CFAP20, CFAP418, CFAP90, CFL2, CGB7, CGB8, CGGBP1, CHCHD7, CHD1L, CHD6, CHL1, CHMP3, CHMP5, CHP1, CHRNA6, CIMAP3, CLCN5, CLDN23, CLEC18B, CLEC3A, CLEC4M, CLK4, CLPTM1L, CLRN3, CLTC, CLVS1, CMC1, CMSS1, CMTM7, CMTR2, CNIH3, CNOT2, CNOT3, CNOT6, CNOT8, CNR1, CNTN5, COG2, COL11A1, COL23A1, COL6A2, COMMD1, COPS7B, COQ2, CORO2B, COX16, COX7A2, CPA2, CPEB4, CPLANE2, CRLF2, CRTC3, CSF1, CSF1R, CSMD1, CSNK1A1, CSRP2, CSTF1, CSTPP1, CTBS, CTNNA1, CTNNB1, CTNND1, CUEDC1, CUL1, CUL4A, CWH43, CXCL13, CXCR4, CXXC5, CYFIP1, CYP20A1, CYP2R1, CYP3A7, CYP4F2, CYP4F3, CYREN, CYTH1, DACH1, DAO, DARS1, DCAF10, DCAF5, DCP1A, DCP1B, DCT, DCTN6, DCUN1D1, DDB2, DDIT4, DDX10, DDX18, DDX46, DDX47, DDX50, DDX55, DDX59, DEFB109B, DEFB115, DENND2D, DENND4A, DERA, DERL3, DESI2, DGCR6L, DGKI, DHRS2, DHRS3, DIPK2A, DIRAS1, DIS3L2, DISP1, DLG2, DLGAP5, DMAP1, DMD, DMRT3, DMRTA2, DNAH2, DNAJC11, DNAJC24, DOCK3, DPEP1, DPY19L4, DRAM1, DRAP1, DRC8, DRG2, DSTYK, DTD2, DTWD1, DUS1L, DUS4L, DUX4, DYNLRB2, DYNLT1, E2F6, E2F7, EAPP, EBI3, EBLN2, EDA2R, EDDM3A, EDEM3, EDN2, EEA1, EEF1A1, EEF1AKMT2, EFCAB5, EFCAB7, EFEMP1, EGFLAM, EHF, EIF1AD, EIF2A, EIF2D, EIF2S2, EIF3D, EIF4A2, EIPR1, ELAVL4, ELMO1, ELOVL5, EMB, EMC4, ENC1, ENHO, ENKUR, EPB41, EPCIP, EPHA2, EPHA3, EPHA4, EPHX4, EPM2AIP1, EPPK1, EPS15, EPS8L2, EQTN, ERC1, ERCC4, ERH, ERI1, ERMP1, ESRP1, ESYT2, ETNK1, ETNPPL, ETV3, ETV5, ETV7, EVC, EXD3, F13A1, F7, FAM110B, FAM13C, FAM162A, FAM3A, FAM3C, FAM53A, FAM90A7, FANCF, FAS, FAT1, FAT3, FBLN1, FBLN2, FBXO22, FBXW7, FCGR1A, FCGR2A, FCHO2, FCMR, FER1L6, FERRY3, FEZF1, FGD3, FGF2, FGFBP3, FHL2, FIGN, FKBP5, FMN1, FNBP1, FNDC3B, FNIP1, FOSL1, FOXC1, FOXD4L5, FOXG1, FOXP1, FRA10AC1, FRG2, FRG2B, FRG2C, FRMD4A, FRMPD2, FRZB, FSCN1, FSHB, FST, FSTL5, FTH1, FZD1, G2E3, GABRG2, GADD45A, GADD45G, GAL3ST4, GALNT11, GALNT13, GALNT17, GALNT5, GALNT7, GAP43, GARIN2, GARIN6, GARNL3, GAS7, GBA1, GBE1, GCA, GCC2, GDF15, GDF9, GGH, GGNBP2, GHRHR, GIN1, GIPC2, GIT2, GJA1, GLI3, GLMN, GLOD4, GLS2, GLT6D1, GMFB, GML, GNAT3, GNG4, GOLGA6D, GOLGB1, GOLM2, GOSR1, GPBP1, GPC1, GPC6, GPM6A, GPR12, GPR35, GPR6, GPX1, GRAP, GRAPL, GRIA1, GRIFIN, GRIK2, GRP, GRPEL2, GSG1L, GSN, GTF2B, GTF2H2, GTF3C3, GUCD1, H1-5, H3Y1, H4C12, H4C15, HAAO, HAPLN1, HAPLN3, HAX1, HCFC2, HDAC2, HDAC9, HDGFL1, HEATR5A, HEBP2, HERC5, HES2, HEXIM2, HFM1, HGH1, HHAT, HIF1AN, HIKESHI, HLF, HMGCS1, HMHB1, HNRNPA0, HNRNPA3, HNRNPD, HNRNPR, HNRNPUL1, HP1BP3, HPCAL1, HS3ST4, HS6ST2, HSCB, HSPA4L, HSPB3, HSPE1, HUS1, HYDIN, ICAM4, ICE1, ICOS, ID3, IER5, IFNAR1, IFNGR2, IFRD1, IFT56, IFT74, IGBP1, IGF1, IGFBP7, IGFL3, IGHMBP2, IGLON5, IKBIP, IKZF4, IL12RB2, IL1RAP, IL22RA2, IL33, IL7, IL9R, ILDR2, IMMP2L, INCENP, ING3, INO80, INPP4A, INPP5B, INSIG1, INSIG2, INSM1, INSYN2B, INTS14, INTS2, INTS6, IP6K3, IPO7, IQGAP3, IRF2BP2, IRF4, IRX1, IST1, ISY1, ITCH, ITFG1, ITGA2, ITM2C, ITPR2, ITPRID1, ITPRID2, IYD, IZUMO1R, JADE1, JADE3, JAG1, JMJD4, KAT2B, KAT6A, KAZN, KBTBD4, KBTBD7, KCNC2, KCNF1, KCNG2, KCNH5, KCNIP2, KCNIP4, KCNJ18, KCNK18, KCNK9, KCNMA1, KCNN4, KCTD12, KCTD16, KDM1A, KDM3A, KDM4B, KDM4C, KDM5C, KDM6A, KDM8, KDSR, KIAA0586, KIAA1586, KIAA1671, KIAA2013, KICS2, KIF2A, KIF2B, KIF5C, KITLG, KLF7, KLHL38, KLHL4, KLLN, KMT2A, KMT2D, KMT5B, KMT5C, KPNA1, KRCC1, KREMEN1, KRT80, KRTAP10-2, KRTAP10-7, LALBA, LANCL2, LBX1, LDLRAD3, LDOC1, LEO1, LGR6, LGSN, LHCGR, LHFPL2, LHX8, LIG4, LITAF, LLPH, LMNA, LMNTD1, LMO4, LNPK, LOC389831, LOXHD1, LOXL4, LPAR6, LPCAT1, LPIN2, LRATD2, LRCH1, LRGUK, LRIG3, LRP1, LRP12, LRP2, LRP6, LRP8, LRRC17, LRRC40, LRRC49, LRRC4C, LRRCC1, LRRIQ3, LRRN1, LRRN3, LSG1, LTAP1, LYPD6, LYPLAL1, LYRM1, LZIC, MACF1, MACROD2, MAD1L1, MAMDC2, MAML3, MAN2C1, MANEA, MAP1LC3C, MAP4K4, MAPK1IP1L, MAST4, MATN2, MATR3, MBL2, MCC, MCOLN1, MDM2, MDM4, MED13, MED16, MED18, MED23, MEF2A, MEF2C, MEGF9, METTL15, METTL21C, METTL8, METTL9, MEX3B, MFAP3L, MFSD1, MFSD2A, MGST2, MIA2, MICAL3, MICALL1, MID1, MINK1, MIS18BP1, MKKS, MKLN1, MKRN2, MKRN3, MLEC, MMEL1, MMP16, MMP2, MMP8, MN1, MOK, MOV10, MPDZ, MPHOSPH9, MPLKIP, MPPED2, MRAP2, MRGPRE, MROH5, MRPL1, MRPL16, MRPL27, MRPL40, MRPL44, MRPL48, MRPL58, MRPS15, MRPS18C, MRPS23, MRPS31, MRPS33, MRPS5, MS4A13, MSGN1, MSL2, MSRA, MTBP, MTCL1, MTCL3, MTERF1, MTF2, MTHFD1L, MTHFD2, MTIF2, MTMR2, MTR, MUC2, MUC20, MUC5B, MUC6, MYBL1, MYL12B, MYO3B, MYO5C, MYT1L, NAF1, NBPF15, NBPF3, NBPF9, NCOA3, NCR3LG1, NDST4, NDUFAF4, NDUFAF5, NDUFAF6, NDUFAF8, NDUFB3, NDUFS6, NDUFS7, NECAP1, NECTIN1, NEDD1, NEDD4L, NEIL1, NEO1, NEURL1B, NFATC3, NFE2L2, NFX1, NHLH2, NHLRC1, NHLRC3, NID1, NIF3L1, NIM1K, NKPD1, NKX1-1, NLGN4Y, NME1-NME2, NOL4, NOL4L, NOS1AP, NOSIP, NOTCH2, NOVA1, NOX4, NPAS3, NPBWR2, NPIPB6, NPL, NPS, NPTX2, NR1H3, NR1I2, NR5A2, NRARP, NRDE2, NRG1, NRG3, NRXN3, NSA2, NSMAF, NSMCE2, NSRP1, NSUN3, NSUN4, NT5M, NTM, NTN1, NTPCR, NTRK2, NUDCD3, NUDT12, NUDT6, NUF2, NUP210, NUP50, NUPR1, NWD1, NXN, NYAP2, OAZ2, OAZ3, OC90, OCA2, ODAD3, OGA, OMG, OPA1, OPRL1, OPTN, OR1M1, OR4C46, OR4F21, OR4F29, OR52K2, OR9K2, ORC2, OSBPL11, OSBPL3, OSBPL8, OSCAR, PACRG, PAFAH2, PALLD, PALM, PANK3, PANX1, PAPSS1, PARD3B, PARM1, PARP16, PASD1, PAXBP1, PCBD2, PCBP2, PCDH10, PCDHB15, PCLAF, PCMTD1, PCMTD2, PCNA, PCNP, PCNX1, PCNX2, PCP4, PDCD2, PDCD4, PDCD6IP, PDE3A, PDE4C, PDE4DIP, PDE8A, PDGFC, PDP1, PET117, PEX12, PEX3, PGBD2, PGBD4, PGF, PHACTR1, PHACTR4, PHB2, PHF14, PHF20, PHF21A, PHF21B, PHF8, PHIP, PHLDA3, PHPT1, PHRF1, PHTF2, PIAS2, PIAS3, PIDD1, PIGK, PIH1D2, PIK3C2G, PIK3CA, PIK3IP1, PJA2, PKM, PLAC8, PLCD3, PLCH1, PLCXD1, PLEKHG4B, PLEKHG7, PLEKHM3, PLK2, PLK3, PLN, PLPPR1, PLSCR5, PLXNB1, PLXNB2, PMAIP1, PNMA8A, PNRC1, POGZ, POLH, POLR2A, POLR2J3, POLR3A, POM121L12, POPDC1, POPDC2, POTEA, POU5F1B, PPARGC1A, PPDPFL, PPIAL4F, PPIG, PPIL1, PPM1D, PPP1CB, PPP1R2C, PPP2R2C, PPP2R3B, PPP2R3C, PPP4R3A, PPP6R1, PPP6R2, PRAG1, PRDM1, PRELID2, PRELID3B, PRKACB, PRKAG2, PRKCE, PRMT2, PRMT3, PRODH, PRPF40A, PRPSAP1, PRR20A, PRR22, PRSS12, PSAT1, PSD2, PSMB1, PSMB7, PSMD14, PSMD2, PSMD3, PSMD6, PSPH, PTCHD4, PTER, PTGFRN, PTK2, PTK7, PTP4A1, PTPN14, PTPN21, PTPN9, PTPRA, PTPRE, PTPRG, PTPRH, PTPRM, PTPRO, PTPRZ1, PUM1, PURG, PXDN, PYHIN1, PYURF, QRSL1, QTMAN, RAB11FIP2, RAB11FIP3, RABGGTA, RAD1, RAD52, RAMP1, RANBP17, RANBP3L, RANBP6, RANBP9, RAP2B, RAPGEF1, RARB, RASA3, RASL11A, RASSF2, RBBP5, RBL1, RBM14, RBM19, RBM25, RBM28, RBM34, RBM43, RCAN1, RCOR1, RCOR3, RECK, RESF1, REV3L, REXO4, RFC3, RFLNA, RFLNB, RFPL4B, RFX3, RFX7, RFXANK, RGL1, RGMA, RGS20, RGS6, RIMS2, RIPOR2, RMDN2, RND3, RNF138, RNF144B, RNF145, RNF182, RNF224, RNF8, RNH1, ROCK1, RPEL1, RPL22, RPL22L1, RPL27, RPL37, RPL37A, RPL7L1, RPN1, RPS13, RPS19, RPS19BP1, RPS26, RPS27L, RPS29, RPS6KC1, RPS7, RRAD, RRM1, RRM2B, RRP15, RSPH3, RSRC2, RTL5, RTN4, RTP1, RTTN, RUFY3, RUMY4, RUNX3, RUVBL1, S100A2, SAC3D1, SACK1C, SALL1, SALL3, SAMD4A, SAMD8, SAR1B, SAYSD1, SBSPON, SCAF11, SCAF4, SCAMP1, SCGB2A1, SCHIP1, SCIN, SCN4B, SCRG1, SDCBP, SDE2, SDHAF2, SDHAF3, SDK1, SDK2, SEL1L3, SELENON, SELENOT, SEMA3C, SEMA3E, SENP5, SENP6, SERF1B, SERINC2, SERTAD1, SERTAD2, SESN1, SESN2, SETD1A, SETD9, SF3A3, SF3B3, SFSWAP, SGIP1, SGPP1, SH2D4B, SH3GL2, SH3GLB1, SHCBP1L, SHOX, SIL1, SIPA1L1, SIRAL1, SIRAL2, SIRT1, SIRT4, SLC12A4, SLC15A4, SLC16A7, SLC25A13, SLC25A53, SLC28A3, SLC2A2, SLC30A1, SLC35B2, SLC38A11, SLC39A6, SLC44A1, SLC44A3, SLC4A2, SLC6A15, SLC7A6, SLC9A8, SLF2, SLIT2, SLITRK1, SLX1B, SMAD5, SMARCA1, SMARCA2, SMARCD2, SMARCE1, SMC2, SMG8, SMN2, SMPD1, SMYD3, SNAP47, SNAPC5, SNRNP27, SNRNP35, SNRPB2, SNRPE, SNRPN, SNX14, SNX16, SNX31, SNX7, SORCS1, SOWAHB, SOX11, SOX5, SOX8, SP3, SPANXB1, SPATA12, SPATA18, SPATA31A7, SPATA31D1, SPATC1L, SPEN, SPG11, SPHK2, SPIN4, SPINDOC, SPMIP3, SPR, SPRED1, SPRY3, SPTBN1, SPTSSA, SRA1, SRC, SREK1, SRFBP1, SRPRB, SRSF3, SRSF5, SRSF8, SRXN1, SS18, SSBP1, SSBP2, SSNA1, SSR1, SSUH2, ST6GALNAC5, STAB2, STAM2, STAT1, STAT3, STC2, STEAP2, STEAP3, STK10, STK11, STK17A, STK33, STOX2, STX11, STX16, STX18, STX6, STXBP3, SUGT1, SULF1, SUMF2, SUMO4, SUPT7L, SUSD1, SYNE1, SYT1, SYT4, SYT8, TAB2, TAF15, TAF3, TAF7, TAFA2, TAFA3, TANC1, TANC2, TANGO6, TARS2, TARS3, TBC1D19, TBCE, TBK1, TBX18, TCERG1L, TCF12, TCF20, TCIM, TCTN2, TDP2, TEAD1, TEFM, TEKT3, TENM4, TENT4A, TENT5A, TEX10, TEX14, TEX50, TEX9, TFAM, TFB1M, TGDS, TGFA, THNSL1, THNSL2, THOC3, THSD4, TIGAR, TIMM21, TIPE1, TKT, TLE1, TLE4, TLK1, TLR3, TLR4, TM7SF3, TMA16, TMC6, TMEM101, TMEM121, TMEM14C, TMEM158, TMEM161A, TMEM163, TMEM217, TMEM222, TMEM242, TMEM250, TMEM260, TMEM39B, TMEM41A, TMEM47, TMOD3, TMT1A, TMTC2, TMX3, TNFRSF10A, TNFRSF10D, TNKS, TNPO1, TNPO3, TOB1, TOB2, TOP3B, TOR1AIP1, TOX, TP53I3, TP53TG3, TPD52L1, TPK1, TPO, TPTE, TRAF4, TRAF6, TRAK2, TRANK1, TRARG1, TRDMT1, TREML2, TRIAP1, TRIB2, TRIL, TRIM22, TRIM24, TRIM25, TRIM29, TRIM36, TRIM49B, TRIM55, TRIM9, TRIP12, TRMT61B, TRPC4, TRPM1, TRPS1, TRPV4, TSC1, TSEN15, TSGA10, TSPAN11, TTC32, TTC7B, TTF2, TTYH1, TUBGCP3, TUT1, TUT7, TWSG1, TXNDC17, TXNDC2, TYW5, UBAC2, UBAP2L, UBC, UBE2B, UBE2F, UBE2I, UBP1, UBR5, UCHL3, UCHL5, UEVLD, UGP2, UNCX, UNK, UQCC1, UQCC3, UQCC6, UQCRC1, USP1, USP15, USP17L18, USP2, USP30, USP33, USP49, USPL1, UTF1, UTP25, UTP3, VANGL2, VAPB, VAV2, VGLL4, VIPR2, VMA22, VOPP1, VPS13B, VPS25, VPS26C, VPS41, VPS45, VPS51, VRK1, VTI1A, VWA8, VWCE, WARS2, WBP4, WDFY1, WDPCP, WDR1, WDR19, WDR24, WDR25, WDR43, WDR45B, WDR74, WEE1, WSB1, WSCD1, WT1, WWOX, XPC, XPNPEP1, XPR1, XRN1, XYLT1, YBEY, YBX3, YJU2B, YTHDC2, YTHDF2, YY1AP1, ZBBX, ZBED11, ZBTB2, ZBTB45, ZBTB7B, ZC3H11B, ZC3H12C, ZC3H6, ZC3H7A, ZCCHC10, ZCCHC2, ZCCHC8, ZFAND5, ZFAT, ZFHX3, ZFP1, ZFP2, ZFP30, ZFYVE16, ZKSCAN2, ZMAT3, ZMPSTE24, ZMYM4, ZMYM6, ZNF106, ZNF112, ZNF148, ZNF16, ZNF195, ZNF2, ZNF219, ZNF23, ZNF24, ZNF280D, ZNF285, ZNF286A, ZNF322, ZNF326, ZNF335, ZNF337, ZNF383, ZNF408, ZNF423, ZNF461, ZNF518A, ZNF521, ZNF524, ZNF540, ZNF564, ZNF595, ZNF596, ZNF606, ZNF608, ZNF609, ZNF613, ZNF614, ZNF621, ZNF628, ZNF629, ZNF639, ZNF668, ZNF697, ZNF707, ZNF716, ZNF76, ZNF768, ZNF778, ZNF79, ZNF81, ZNF891, ZP4, ZPLD1, ZSCAN20, ZSCAN26, ZSCAN5A, ZXDA, ZZZ3
Column: 41467_2023_37398_MOESM4_ESM.xlsx-LFS_peaks-Gene_Name
Caption: occupancies by p53 and mutant p53 in WT and LFS astrocytes, respectively (Supplementary Data **1**)  Supplementary Data 1

Genes (235): ACTB, ACTN1, ACTR3, ADAR, ALB, ANXA1, ANXA2, ARHGEF2, ARPC3, ATP5F1B, ATP5PB, ATP5PO, CAD, CAMK2D, CAPN2, CCAR2, CFL1, CHAMP1, CHCHD3, CHTOP, CKAP4, CLU, CPNE1, CRYAB, CSRP2, CTNNB1, DDX1, DDX17, DDX39B, DDX3X, DDX5, DES, DHCR7, DHX15, DHX9, DLD, DLST, DNAJA3, EEF1A1, EEF1G, EEF2, EFTUD2, EIF2AK2, EIF4A3, ELAVL1, EMD, ENO1, EZR, FBL, FLII, FLNA, FUBP3, FXR1, GAPDH, GATAD2A, GET3, GLYR1, GNAS, H1-3, H2AC18, H2AX, H2AZ1, H2BC11, H2BC12, H3C1, H4C1, HADH, HMGA1, HNRNPA0, HNRNPA1, HNRNPA2B1, HNRNPA3, HNRNPC, HNRNPD, HNRNPF, HNRNPH1, HNRNPH2, HNRNPH3, HNRNPK, HNRNPL, HNRNPM, HNRNPR, HNRNPU, HNRNPUL1, HNRNPUL2, HSP90AA1, HSP90AB1, HSP90B1, HSPA5, HSPA6, HSPA8, HSPB1, IGF2BP2, IGF2BP3, ILF2, ITPA, KHDRBS1, KMT2A, KRT1, KRT9, LARS1, LBR, LMNA, LMNB1, LMNB2, MACROH2A1, MATR3, MCM5, MCM7, MSI1, MTCH2, MVP, MYEF2, MYH10, MYH9, MYO6, MYOF, NDUFA13, NES, NOL6, NONO, NPM1, NUCLEOLIN, NUMA1, NUP107, NUP155, NUP205, NUP85, NUP93, OPA1, PALLD, PCBP2, PDHB, PDLIM4, PHB2, PKM, POLR2A, POLR2B, POLR2C, POLR2E, POLR2H, POLR2J, POLR2L, PPIA, PPP2R1A, PRDX1, PRKDC, PRPF6, PRPF8, PSMC1, PSMC4, PSMC5, PSMC6, PSMD2, PSMD3, PTBP1, RAB2A, RACK1, RAN, RANBP2, RBM45, RBMX, RPL11, RPL13, RPL13A, RPL15, RPL17, RPL18, RPL19, RPL23, RPL3, RPL30, RPL4, RPL5, RPL7A, RPL9, RPS10, RPS11, RPS14, RPS16, RPS18, RPS2, RPS20, RPS23, RPS24, RPS29, RPS3, RPS3A, RPS6, RPS7, RPS8, RPS9, RPSA, RTCB, RUVBL1, S100A1, SAMHD1, SCCPDH, SCRIB, SEPTIN2, SERBP1, SF3A2, SFPQ, SHMT2, SLC25A11, SLC25A5, SLC25A6, SRSF4, SRSF7, SRSF8, STAT3, SUN1, SUN2, SVIL, SYNCRIP, SYNM, TARDBP, TECR, TMEM33, TMPO, TRIM47, TSLIG3B, TUBA1A, TUBB, TUBB2A, TUBB2B, TUBB3, TUBB4B, TUBB6, VDAC1, VDAC2, VIM, XRCC5, XRCC6, YWHAE
Column: 41467_2023_37398_MOESM6_ESM.xlsx-SVIL_pull_down-Unnamed_6
Caption: Analyzing transcriptome data of mutant p5**3**  Supplementary Data 3

Paper: PMC10042811
